Paper: PMC4674426
Source: Rummagene, which extracts columns of genes from supplementary tables. Genes are given as human symbols even where the study used another organism, and not in the table's order.

Column: v1.xml-Table_1-Unnamed_0
Genes (19): MMP12, SERTM1, SACK1A, CR2, TMPRSS4, SLC6A4, B3GNT3, ITLN2, HABP2, ATP10B, ITLN1, CEACAM5, SPP1, GCNT3, COL10A1, CXCL13, MMP1, SPINK1, HAS1

Column: v1.xml-Table_1-Top_20_in_smoker
Genes (18): MMP1, ATP10B, SFTPC, ITLN2, CXCL13, GPM6A, SPINK1, MMP12, LGI3, CLDN18, SPP1, CYP24A1, SACK1A, MYOC, MUC5B, TMPRSS4, SLC6A4, SERTM1

Column: v1.xml-Table_2-Unnamed_0
Genes (35): HOXD1, ADAMTS8, MUCL3, KCNK5, ALPL, GDF15, SFTPC, CLDN18, MS4A15, LRRK2, SUSD2, CLDN2, RSPO2, MUC1, SCGB3A2, FGF12, GDF10, RAC3, DMBT1, CLEC4F, PGC, ABCC3, SHH, MYOCD, TMEM132C, OLFM1, TYRP1, BAAT, IGFN1, CAPN8, GRIA1, CD207, SACK1D, PTCHD1, CNTFR
